Paper: PMC12616064
Source: Rummagene, which extracts columns of genes from supplementary tables. Genes are given as human symbols even where the study used another organism, and not in the table's order.

Column: mmc1.pdf-0-Gene
Genes (6): CD101, CTLA4, GBP7, IL10, JAK1, TNFRSF18

Column: mmc1.pdf-2-ICOS
Genes (5): ICOS, IL1A, LCT, MCM6, PDCD1

Column: mmc1.pdf-3-PDCD1
Genes (10): CD86, CSF1R, DOCK2, IL12A, IL2, PDCD1, R3HDM1, STK17B, TIGIT, UBXN4

Column: mmc1.pdf-4-HAVCR2
Genes (9): F13A1, HAVCR2, IL13, IQGAP2, MAPK9, PDGFRB, PTPRK, STXBP5, TNF

Column: mmc1.pdf-6-TNFRSF21
Genes (6): ABO, CD274, IDO1, MSR1, PTPRN2, SCARA5

Column: mmc1.pdf-7-PD-L1
Genes (13): CD274, CD44, HSP90B1, LRP1, MBL2, OASL, PLXNC1, PTPRD, PTPRE, SRPRA, ST3GAL4, STAB2, STX2

Column: mmc1.pdf-8-VWF
Genes (20): AIRE, ALOX5AP, BLM, CD226, CLEC4M, FUT2, HMOX1, IGF1R, IRF8, LITAF, MAP2K4, MAPK4, NCBP3, PCGF2, PKIG, PTPRM, TC2N, TNFSF13B, VWF, WDR20

Column: mmc1.pdf-19-Gene
Genes (10): CD274, F8, FOXP3, FUT1, HAVCR2, HSPG2, IDO1, PDCD1, STAB2, UFM1

Column: mmc1.pdf-20-Gene
Genes (5): IL10, IL4, MCM6, PDCD1, TNF
